Paper: PMC10029063
Gene lists read by software from the paper's tables and supplementary files (Rummagene). Names were converted to human gene symbols, whatever the organism studied; row order is not kept.

Column: media-1.docx-4-Panel
Caption: 19 patients were included in this study (**Table S1**)
Genes (21): CD27, ICOS, TOX, LAG3, CD8A, HNF1A, CD4, CCR7, PTPRC, IL7R, ENTPD1, KLRG1, TBX21, CD19, CD14, CD69, CD28, CD38, CXCR5, FUT4, CTLA4
